Paper: PMC2813977
Gene lists read by software from the paper's tables and supplementary files (Rummagene). Names were converted to human gene symbols, whatever the organism studied; row order is not kept.

Column: v1.xml-Table_II-Cytokine
Genes (6): IL10, IL13, IL17A, IL4, IL5, IL6
